Gene lists read by software from the paper's tables and supplementary files (Rummagene). Names were converted to human gene symbols, whatever the organism studied; row order is not kept.

Genes (41): NIBAN1, UPP1, CLDN1, ZC3H6, TUBE1, GTPBP2, BEST1, PPP1R15A, FRZB, FBXW10B, RIGI, ZNF300, TES, KDM7A, PYROXD1, DDIT4, MKX, TMEM267, SPX, MOCOS, STC2, TMEM156, ZFP69B, TFPI2, GDPD1, IGF1R, SERPINB8, CD274, ADRA2A, PAX6, LURAP1L, ETV5, PSAT1, ZDHHC11, INPP4B, ADAM32, MAP2, ZNF814, CD226, LETM2, DDX60
Column: JBM2014-362164.nxml--Gene_symbol
Caption: expression in normal prostate tissues, the number of candidates was further reduced to 52 (**Table 2**)  List of upregulated genes after bioinformatics analyses1ADRA2ADDX60POTEFDDX58IGF1RINPP4BIFI6TXNIP ∗ADAM32STC2BEST1ASNSCTHC12orf39JHDM1DPPP1R15ASPRY4 ∗ZC3H6TMEM156FAM129ACDRT1UPP1MAP2MOCOSC6orf48PYROXD1ZNF814CLDN1ABLIM3DDIT4TFPI2TUBE1GADD45A ∗FRZBC5orf28SERPINB8ZNF300ZDHHC11GTPBP2MKXCD274ZNF643C9orf150TESPSAT1PAX6ETV5SARSCD226GDPD1LETM2

Paper: PMC4437382
